Source: Rummagene, which extracts columns of genes from supplementary tables. Genes are given as human symbols even where the study used another organism, and not in the table's order.

Genes (19): ADAMTS5 AOX1 BMP2 BMP7 ETS1 GDF5 GREM2 HMGA2 KLF12 NNMT PROX1 RUNX2 SCRG1 SIRT1 SMURF1 SOX9 TNFAIP3 VEGFA ZEB1
Column: cells-12-02559.nxml--Unnamed_7
Caption: of MSCs, as well as the different lncRNA-miRNA axes regulates differentiation into different lineages (**Table 4**)  List of lncRNA–miRNA axes regulating differentiation of MSCs into distinct cell lineagesLevelVEGFAC8ORF4RUNX2HMGA2SIRT1RUNX–SCRG1SOX9GREM2ADAMTS-5ZEB1SMURF1PROX1ETS1OSXGDF5BMP7BMP2TNFAIP3AOX1NNMTKLF12

Paper: PMC10649218
